Paper: PMC8810792
Gene lists read by software from the paper's tables and supplementary files (Rummagene). Names were converted to human gene symbols, whatever the organism studied; row order is not kept.

Column: 41598_2022_5904_MOESM4_ESM.xlsx-2BmCher_upregulated-uniqueDEGs-Unnamed_1
Caption: heatmap clustering (h-cluster) analysis with the two-way dendrogram was performed. It was found that **3**  Supplementary Table 3
Genes (328): ABHD12, ABT1, ABTB3, ACP1, ACTL6A, ADAMTS20, AGFG2, AIF1L, ALCAM, ANKRD9, ANXA11, ANXA7, ARL16, ARL3, ASCC3, ATP6V0E2, ATXN10, B3GNT9, B4GALT1, BAALC, BIRC3, BZW2, C11orf58, C17orf67, C19orf47, C1QL4, C1orf122, CARMIL1, CBLN2, CBR1, CCDC167, CCL2, CCM2, CDCA4, CDHR1, CDK2AP1, CDK4, CERS1, CHAF1A, CHKA, CHP1, CHST11, CILP2, CKS2, CLINT1, CLPP, COMMD5, CPLX3, CPNE2, CRIP2, CSTF2, CT55, CXCL12, CYBA, CYC1, CYP7B1, DBNDD1, DDX10, DDX47, DDX56, DEPDC7, DNAJB6, DNAJC11, DNAJC9, DNASE2, DOCK5, DOLK, DOLPP1, DR1, DRAP1, DTNBP1, DUSP12, DUSP3, E2F8, EDF1, EFHD1, EHD1, EIF2B2, EMC7, EML6, ENTPD6, ERH, ESCO2, ETS2, EXOG, EXOSC4, EXOSC7, FAM89A, FASTKD2, FBXO31, FEZ1, FSCN1, FYTTD1, FZD9, GDE1, GDF15, GIPC1, GLRX5, GLTP, GMDS, GNA11, GOT1, GPC1, GSR, GUCA1B, GYG1, HAT1, HAUS7, HNRNPC, HNRNPF, HOMER1, HRH1, HSD11B2, HSPBP1, IAH1, ICAM1, ICMT, IGDCC4, IKBIP, IL32, ILF2, INKA1, IRAK1, ISOC1, ITPRIPL1, IWS1, JAM3, KARS1, KBTBD8, KCNH4, KCNK3, KCNS1, KCTD12, KCTD7, KIAA0930, KLHL18, KPNA1, LARP6, LGALSL, LGI3, LIMK1, LIPG, LMCD1, LRFN1, LSM1, LSM3, LUM, LYSMD2, M6PR, MAFF, MAOB, MARCHF11, MASTL, MCAM, MCMBP, MED10, MEMO1, MGST1, MNS1, MRPL14, MRPL19, MRPL9, MRPS28, MRPS34, MSRB2, NAF1, NANP, NAP1L5, NBPF1, NCBP1, NCS1, NDUFA12, NDUFAF5, NECTIN3, NFKB1, NICOL1, NIFK, NOL10, NOP10, NR2F6, NRTN, NT5C3B, NUDT15, NUFIP2, NUTF2, NXPH4, OXNAD1, P2RY2, PALM2AKAP2, PARK7, PARVG, PDCL3, PDE12, PEA15, PES1, PEX3, PHETA2, PHF21B, PHF5A, PHLDA1, PIN1, PIPOX, PKN1, PLAT, PLCH2, PLK3, PMM2, PNMA3, POC1A, POLR2C, POLR2F, POP1, PPP1CA, PPP1R13B, PPP1R14B, PPP1R16B, PPP2CB, PPP2R1B, PPP3CA, PPP3R1, PPP4C, PPP4R1, PPP6R1, PRDM4, PRELID1, PRMT1, PSMA6, PSMD2, PSMD9, PTGES, PTP4A2, PTPRE, QDPR, QKI, QRSL1, RAB35, RAB43, RAPGEF5, RASSF2, RELB, RERG, RHOC, RND2, RNF26, RNF6, ROMO1, RPE, RPL39L, RRAS2, RTCA, SACK1D, SCN5A, SEC61A2, SELENOF, SERBP1, SFXN5, SHKBP1, SHLD2, SIPA1L2, SKP2, SLC10A4, SLC25A13, SLC25A19, SLC25A30, SLC2A1, SLC45A4, SLC48A1, SLC66A1, SLCO4C1, SMS, SNRNP40, SNRPB, SNRPC, SOD2, SPR, SSNA1, SSU72, SSX2IP, ST3GAL2, ST6GALNAC6, STARD7, STIL, STON2, SUCLA2, SUGT1, SUMO3, SVIP, TAF10, TCERG1L, TEDC1, TENT5A, TEX2, TFEB, THEM6, TMEM183A, TMEM33, TMEM38A, TMEM64, TMSB4X, TNFRSF9, TNN, TP53RK, TRAF2, TRAF3IP2, TRNT1, TTL, TUSC1, TUSC2, UBASH3B, UBE2K, UBE2M, UBE3C, UBL4A, UCK1, UQCC2, USP18, USP2, USP39, UTP4, VSTM4, YIF1A, YWHAH, ZBTB2, ZC3H18, ZMAT4, ZNG1A, ZNRF3, ZWINT

Column: 41598_2022_5904_MOESM4_ESM.xlsx-2BmCher_downregulated-uniqueDEG-Unnamed_1
Caption: heatmap clustering (h-cluster) analysis with the two-way dendrogram was performed. It was found that **3**  Supplementary Table 3
Genes (267): ABCC5, ACCS, ACIN1, ACTR6, ADAMTS1, ADAMTS10, ADD3, AKR7A3, ALDH16A1, AMT, AMY2B, ANKRD10, ANKRD13A, ANO8, ARFGAP2, ARHGEF19, ARMC12, ARRDC4, ASIC3, ATP10D, ATRX, AZIN2, B4GALNT4, BCL2L13, BLK, BRAT1, C11orf71, C12orf76, C17orf113, C3orf62, CALCOCO2, CAMKMT, CAPS, CAPS2, CCDC183, CCDC39, CCDC40, CCDC93, CCNL1, CCP110, CELF6, CENPE, CEP19, CEP192, CFAP36, CFAP68, CHML, CIMAP1B, CLSTN1, CRTC2, CSAD, CSRNP3, CUL9, D2HGDH, DENND6B, DLG4, DOCK10, DPY19L2, DRC4, DUSP19, DUSP2, DYRK1B, ELP3, EML3, EPOR, ERCC5, ERMARD, ERV3-1, ETAA1, ETV1, FAM193B, FAM227A, FBXL8, FCHO2, FGF14, FOXJ2, GABARAPL1, GAPDHS, GHDC, GID4, GIGYF1, GIPR, GIT2, GLI4, GLRB, GLYCTK, GPR146, GRIA2, GRID2IP, GTPBP2, H4C9, HDAC7, HGFAC, ICE2, IFT38, IL11RA, INSM2, IQCN, IQGAP3, ITGB8, IZUMO1, JRKL, KAT14, KATNIP, KCNIP2, KIAA1586, KLHDC9, KMT2E, L3MBTL1, LAMB2, LDB1, LEMD3, LIAS, LMLN, LOC102724023, LOC107987372, LPCAT4, LRCH3, LRTOMT, LZTS3, MAN1B1, MAOA, MAP10, MARCHF8, MDM4, METTL27, MICAL1, MINK1, MLXIP, MST1, MTG1, MTHFSD, MUTYH, MYCL, NBPF11, NEGR1, NHLRC4, NIT1, NLGN3, NMNAT1, NMNAT2, NPHP3, NPHP4, NSA2, NSUN6, NSUN7, NUDT13, OCEL1, PEX11A, PEX6, PIDD1, PLD2, PLEKHG2, PLIN5, PLPP3, PLXNB1, POMT1, PPIP5K2, PROSER3, PRPF40B, RASA4, RBM33, RBM48, RETSAT, RFNG, RGS11, RIC8B, RPL34, RPL6, RPS6, RTKN, SCRN2, SFI1, SFR1, SGIP1, SGSM3, SH2B1, SLC34A3, SLC49A3, SMAD1, SNX32, SOX13, SPEG, STARD9, STK11, STRIP1, STX16, STX1B, SUGP2, SYCP2L, SYNPO2L, TARBP1, TATDN3, TBC1D17, TBX6, TEPSIN, THAP2, THOC2, TK2, TM9SF4, TMCO6, TMEM107, TMEM130, TMEM143, TMEM186, TMEM187, TMEM260, TMEM69, TMEM80, TMEM94, TMOD2, TNFRSF25, TOGARAM2, TOP3B, TP53TG5, TPP1, TPR, TRAPPC6B, TRIM41, TRIM52, TRIM68, TSNAXIP1, TUBGCP6, TYK2, UBE2V1, UNC79, VILL, WASF2, WASHC1, WASHC3, WDR11, WDR27, WDR88, XKR5, XKR6, YBEY, ZFP37, ZFP90, ZFTRAF1, ZGRF1, ZMAT1, ZMYM1, ZNF133, ZNF182, ZNF224, ZNF282, ZNF283, ZNF347, ZNF391, ZNF396, ZNF408, ZNF446, ZNF506, ZNF528, ZNF529, ZNF550, ZNF619, ZNF624, ZNF658, ZNF667, ZNF670, ZNF766, ZNF776, ZNF91, ZSCAN18, ZSCAN20, ZSWIM5

Column: 41598_2022_5904_MOESM4_ESM.xlsx-7DEGs-Unnamed_1; 41598_2022_Article_5904.nxml--Gene
Caption: heatmap clustering (h-cluster) analysis with the two-way dendrogram was performed. It was found that **3**  Supplementary Table 3
Genes (7): CCL2, IL32, PHLDA1, PLAT, PTGES, RELB, TNFRSF9
